Paper: PMC4936967
Gene lists read by software from the paper's tables and supplementary files (Rummagene). Names were converted to human gene symbols, whatever the organism studied; row order is not kept.

Column: v1.xml-Table_1-MAPK_pathway_GS87
Genes (11): MAP2K1, MAP2K3, MAP3K7, MAP3K8, MAPK10, MAPK12, MAPK13, MAPK14, MAPK3, MAPK7, MAPK8
